Gene lists read by software from the paper's tables and supplementary files (Rummagene). Names were converted to human gene symbols, whatever the organism studied; row order is not kept.

Genes (5): ATP5PF, F2, F3, F5, F7
Column: biomimetics-07-00144.nxml--Unnamed_0
Caption: of the algorithms, as only one global optimum point is present. As shown in **Table 5**  Comparison Of Optimization Results Under The Unimodal Functions, Dimension = 30, Maximum Iterations = 500F1F2F3F4F5F6F7

Paper: PMC9590057
